Paper: PMC3372477
Gene lists read by software from the paper's tables and supplementary files (Rummagene). Names were converted to human gene symbols, whatever the organism studied; row order is not kept.

Column: pone.0038097.s004.xlsx-Sheet1-Down_Hits
Caption: were identified as normally repressing microbial growth. These genes and their annotations are shown **Table S1**  The uniprot derived gene annotations and the raw numerical data for the down hits. (XLSX)  Click here for additional data file
Genes (248): ABHD3 ACTR6 ADAD2 ADIG AGFG2 ALG14 AMDHD2 ANKRD1 ANKRD13C APLF ARHGAP42 ARL17A ARX ASGR2 ASPHD1 ATG9A ATP6V0D1 ATP6V1A ATXN10 B3GALT4 BCO2 C11orf42 C14orf93 C1QL4 C2CD2 C5orf22 CBX6 CCDC90B CCL22 CD163 CD48 CDC14C CENPM CEP152 CEP85L CIMAP2 CIPC CITED4 CLIC1 CLSTN2 COQ10B COX7B2 CPLANE2 CPNE5 CRACDL CREG2 CWC22 CYB5D2 CYP4F11 DCAF13 DCPH1 DCTN3 DDX59 DNAAF5 DPCD DRC7 DSE EIF3J ELOVL5 EPDR1 EXD1 EXTL3 FAM171B FAM47B FOXRED2 FRMPD2 FTHL17 GABARAPL1 GDAP2 GFOD2 GIGYF1 GKN2 GLRA3 GOLGA1 GOLPH3L GON7 GPHA2 GRAP2 GRIK3 GRWD1 GSPT2 GSX2 H1-10 HACL1 HDDC3 HLA-DPB1 HSD3B7 HSPBP1 ICE2 IFT172 IGFL1 IK IL17B INTS2 ITPKC JDP2 JMJD8 KANK4 KAT6A KATNAL2 KCNC2 KCNK7 KCNK9 KCNQ4 KCTD14 KHK KLHL26 LCE1C LCE1E LSM2 LY6H LY6K MAF1 MAGEB6 MAGI3 MB MEX3A MICALL1 MIER3 MOAP1 MPHOSPH8 MRPL48 MSTO1 MTARC2 MTMR3 MTX1 NAA35 NAGPA NALF2 NBPF15 NCEH1 NDUFS7 NGRN NIBAN2 NLRP13 NOP9 NTPCR OPA3 OR52E4 OR8I2 OSER1 OSTN OTUB1 OXR1 PCDHB4 PDCD1LG2 PEDS1 PGBD4 POLE2 POLR1A POPDC2 POT1 POU2F2 POU4F1 PRAM1 PRIM2 PRR30 PRRG1 PSG5 PSPH QRICH2 RAB1B RBM43 RBP1 RHOT1 RHOV RILPL1 RIPOR1 RMND5B RNF151 RNF168 RNF208 RNMT RPRD1B RS1 S100A8 SAXO1 SBF2 SDE2 SEC22A SEPTIN5 SGIP1 SH2B1 SKIC2 SLAMF6 SLC13A4 SLC16A12 SLC22A23 SLC22A5 SLC29A3 SLC38A7 SLC49A3 SLC67A2 SNX29 SOX11 SPATA21 SPHK1 SPRR3 SRP72 STBD1 STIMATE SULT1B1 SYP TAB2 TAF12 TAF7L TBC1D10A TENT4B TFPT TGFBR1 TGIF1 TIMM9 TLCD1 TM4SF18 TMEM17 TMEM170A TMEM215 TMEM39A TMEM74B TNRC6A TNS4 TSLIG1 TSPAN14 TTC16 TTYH3 UBE2L6 UGT3A2 USH1G USP40 UTP20 VAX2 VPS33B VTN WDR86 WNK1 XAGE3 XYLT2 YIPF1 ZCCHC2 ZDHHC4 ZFP1 ZNF431 ZNF433 ZNF586 ZNF607 ZNF678 ZNF778 ZNRD2

Column: pone.0038097.s005.xlsx-Sheet1-Up_Hits
Caption: normally repressing microbial growth. These genes and their annotations are shown Table S1 and **Table S2**  The uniprot derived gene annotations and the raw numerical data for the up hits. (XLSX)  Click here for additional data file
Genes (35): ADISSP BEND2 FAM47C FOXJ1 GARIN6 GATA6 GNB1 GPBAR1 HDLBP IRF5 KIRREL3 MED8 NKX2-8 NUP153 PSMD1 PSMD12 PSMD13 PSMD3 RNF150 RNF25 SCAMP4 SCHIP1 SLC43A3 SLC9D1 SMG1 SPATA9 SRSF1 TRPM3 UBE2Q2 UBL7 UBQLN4 ZBTB16 ZDHHC5 ZNF280C ZNF654
